Source: Rummagene, which extracts columns of genes from supplementary tables. Genes are given as human symbols even where the study used another organism, and not in the table's order.

Genes (58): A2M, ACVR1B, B2M, C3, C3AR1, C7, CADM1, CALR, CANX, CARD8, CASP1, CCL13, CCL19, CCL4, CCL4L2, CCR3, CCR7, CCR9, CD2, CD22, CD274, CD276, CLDN1, CLDN10, CLDN3, CLDN4, CNTN1, CXCL11, CXCL12, CXCR1, F3, F5, F7, GHR, IL1R1, IL1R2, IL20RA, ITGA6, ITGA8, ITGB1, MAG, MASP1, MMP14, MMP9, NLRP1, OCLN, PPBP, PTGS2, PTPRC, SDC2, SDC4, SIGLEC1, TNF, TNFRSF11A, TNFRSF13B, TNFRSF6B, TNFRSF9, TRIM25
Column: vaccines-09-01234.nxml--Category_Gene_Name
Caption: cytoplasmic DNA sensing pathway, CAM, complement and coagulation cascade, and antigen processing and presentation (**Table 2**)  Summary of DEGs in immune-related KEGG pathwaysDay 1Cytokine–cytokine receptor interactionTNFTNFRSF11ATNFRSF13BTNFRSF6BTNFRSF9IL1βIL10RβIL12βIL1R1IL1R2IL20RACCL13CCL19CCL4CCL4L2CCR3CCR7CCR9CXCL11CXCL12CXCR1ACVR1BGHRPPBPNF-kappaB signaling pathwayTNFRSF11A (RANK)TRIM25PTGS2DDX58 (RIG-I)TNF signaling pathwayMMP9MMP14MAP2K6 (MKK6)DNM1L (Drp1)NOD-like receptor signaling pathwayPYCARD (ASC)NLRP1MEFV (Pyrin)HSP90AA1 (Hsp90)CARD8Cytosolic DNA sensing pathwayCASP1POLR3D (RNA pol III)MB21D1(cGAS)Cell adhesion molecules (CAMs)CD2CD22CD274CD276CLDN1CLDN10CLDN3CLDN4CNTN1CADM1ITGA6ITGA8ITGB1MAGOCLNPTPRCSDC2SDC4SIGLEC1Complement and coagulation cascadesC3C3AR1C7CFH (Factor H)MASP1A2MF3F5F7FGB (Fibrinogen)SERPINC1 (AT3)SERPINE1 (PAI)THBD (TM)Antigen processing and presentationB2MCALRCANX

Paper: PMC8619301
